Paper: PMC8728581
Gene lists read by software from the paper's tables and supplementary files (Rummagene). Names were converted to human gene symbols, whatever the organism studied; row order is not kept.

Column: main.nxml--Accession
Caption: cut into three pieces as indicated and analyzed by mass spectrometry. As shown in **Table 1**  Results of mass spectrometry analysis of the host proteins that interact with pS273RGSDMDARHGAP45NOP9WDR7RUFY3CHERPABCE1RPL4ECE2FLIICRIP1STAT3
Genes (12): ABCE1, ARHGAP45, CHERP, CRIP1, ECE2, FLII, GSDMD, NOP9, RPL4, RUFY3, STAT3, WDR7
